Paper: PMC11992879 (part 1 of 2)
Gene lists read by software from the paper's tables and supplementary files (Rummagene). Names were converted to human gene symbols, whatever the organism studied; row order is not kept.

Column: 13073_2025_1462_MOESM2_ESM.xlsx-Louvain_cluster_annotations-Neoplastic
Genes (49): PRNP, S100B, PLLP, ZFAND5, TMEM176A, CADM2, SEMA3B, MPZ, RARRES2, PRIMA1, PLP1, USP53, SAMHD1, NCAM1, GPM6B, MAL, ITGB8, CALM2, TMEM176B, MT1E, MT2A, CRYAB, CD9, ERBB3, ITGB4, CNP, NTRK2, ARHGEF26, H2AJ, EDIL3, ITGA6, GPX3, CLU, HEPN1, NRXN3, NRXN1, LGI4, NDRG2, PMP22, TSPAN8, ALDH1A1, ATP1A2, RASSF4, CHL1, MT1M, SCN7A, DHRS3, PDK4, S100A10

Column: 13073_2025_1462_MOESM2_ESM.xlsx-Louvain_cluster_annotations-Neoplastic_1
Genes (49): DHRS3, ITGA6, SPARC, AP1S2, NCAM1, SCD, PLAT, EHBP1, THBS2, ARHGEF26, S100A10, PROS1, IFI6, CDH19, TUBB2B, TMEM176A, TMEM176B, LGI4, S100B, L1CAM, NRXN1, COL1A2, GATM, COL14A1, CNP, PLP1, CRYAB, MAL, ST6GALNAC2, LGALS3BP, RASSF4, RELN, SEMA3B, MCAM, ANXA2, MT1E, MT2A, MATN2, SCN7A, MPZ, ITGB8, CD9, PMP22, EGFL8, MOXD1, GFRA3, TUBA1A, ALDH1A1, GPM6B

Column: 13073_2025_1462_MOESM2_ESM.xlsx-Louvain_cluster_annotations-Pericytes
Genes (49): ISYNA1, COXFA4L2, RGS5, TNS1, CRIP1, MYLK, A2M, TAGLN, FRZB, HIGD1B, BGN, INPP4B, PDLIM1, LRRC32, SPARCL1, MGP, MYH11, PDGFRB, JAG1, TPM2, ACTA2, FILIP1L, EBF1, ITGA1, EPAS1, LBH, PGF, NRP1, DBNDD2, DSTN, EHD2, MFGE8, ACTN1, ADIRF, TPM1, CSPG4, ESAM, MYL9, PTP4A3, VCL, ITGA7, EPS8, CDH6, PLN, GJA4, CAV1, MCAM, CALD1, IGFBP7

Column: 13073_2025_1462_MOESM2_ESM.xlsx-Louvain_cluster_annotations-Neoplastic_2
Genes (50): RARRES2, MCAM, LGI4, PLP1, NRN1, S100B, CDH19, TMEM176A, MPZ, NCAM1, SORBS1, PLLP, CRYAB, NDRG2, MT2A, EGFL8, GATM, ITGB8, MAL, HLA-DRA, CSRP1, RCAN1, GFRA3, TCIM, SNCA, TUBB2A, STMN1, FEZ1, PLAAT3, GPM6B, SMIM43, PMP22, SEMA3B, PLEKHB1, FSTL3, TUBB2B, MBP, PMP2, AVPI1, MT1M, ARHGAP15, ALDH1A1, ST6GALNAC2, PPA1, PALLD, MT1E, TMEM176B, CTNNAL1, CCND1, ANXA3

Column: 13073_2025_1462_MOESM2_ESM.xlsx-Louvain_cluster_annotations-Neoplastic_3
Genes (50): VIM, GPM6B, ARHGAP15, TMEM176A, MPZ, WARS1, RDH10, PLAT, LGALS3BP, NCAM1, CSRP1, ERBB3, PLP1, CNP, EDIL3, LGI4, RARRES2, EGFL8, CNN3, ITGB4, PMP22, ALDH1A1, S100B, MCAM, CDH19, L1CAM, CHL1, ITGB8, GFRA3, NRXN1, HSPA12A, TMEM176B, SCN7A, TUBA1A, CTNNA1, RCAN1, TUBB2B, LTBP4, CRYAB, NDRG2, ATP1A2, CD9, FSTL3, SEMA3B, STMN1, ABCA8, TCIM, RASSF4, EPB41L4B, SNCA

Column: 13073_2025_1462_MOESM2_ESM.xlsx-Louvain_cluster_annotations-Neoplastic_4
Genes (50): ATP1B3, LPL, MLIP, GAS2L3, SRGAP2C, CNP, CTSD, ALPL, ITM2C, GATM, MPZ, SECISBP2L, GLDN, CLDN19, MRPS6, FXYD6, CD9, MBP, RCAN1, S100B, SGK1, TMPRSS5, BZW2, TMEM98, ATP1A1, AZGP1, EGFL8, EGR2, PMP22, FGL2, NCMAP, PLLP, GPM6B, TAX1BP3, MAL, FGFBP2, PLP1, AIF1L, CRYAB, SPARC, PTGDS, CUEDC2, SEMA3B, MAG, LIMCH1, SEMA5A, KIF1A, PRX, STMN1, GFRA1

Column: 13073_2025_1462_MOESM2_ESM.xlsx-Louvain_cluster_annotations-Fibroblasts
Genes (50): IGFBP5, GPC3, CTSK, ABCA8, PLAC9, MMP2, ANGPTL7, LUM, SRPX2, FHL2, CXCL12, C1S, ISLR, TFPI, APOD, OGN, OLFML3, COL3A1, PAMR1, SPARCL1, PTGDS, SERPINF1, FN1, COL1A2, IGFBP7, CST3, COL1A1, LHFPL6, PCOLCE, CLDN1, PDGFRL, VIT, ADH1B, MEST, TGFBI, IFI27, SFRP4, GLT8D2, LSP1, C1R, CFH, CCN2, ADGRD1, CRISPLD2, ABCA10, LAMA2, COL6A3, DCN, CYP1B1, TNXB

Column: 13073_2025_1462_MOESM2_ESM.xlsx-Louvain_cluster_annotations-LQ
Genes (36): NTM, OPHN1, ABCC9, EGFL8, STARD13, NRXN3, ASTN2, MAB21L3, SPC25, ASPA, CHL1, TOM1L2, EPB41L4B, METTL21A, SCN7A, PCDH9, SEMA3B, WSB1, NRXN1, LGI4, CDH19, ANK3, UGT8, EHBP1, S100B, MICALL2, ARHGEF26, ORC4, SHISA9, PLXNB3, ODF2L, ITGB8, ANKRD36, DMD, CTNNAL1, TMEM212

Column: 13073_2025_1462_MOESM2_ESM.xlsx-Louvain_cluster_annotations-Endothelial
Genes (50): PDLIM1, PECAM1, AQP1, PALMD, CLEC14A, TM4SF18, ESAM, ARHGDIB, ADGRF5, CAV1, EFNA1, EGFL7, ID1, ICAM2, GNG11, ID3, IGFBP7, EDN1, CCN2, FKBP1A, S1PR1, EPAS1, PLVAP, RNASE1, RAMP2, CLDN5, RGS3, GIMAP4, CCL14, EMCN, MGST2, TGM2, A2M, TMEM204, CRIP2, ECSCR, CD34, GIMAP7, HYAL2, ITGA5, SPARCL1, ENG, TM4SF1, ROBO4, CDH5, VWF, CD93, TSPAN7, ADGRL4, IFI27

Column: 13073_2025_1462_MOESM2_ESM.xlsx-Louvain_cluster_annotations-LQ_1
Genes (31): ODF2L, CCDC142, UGT8, FBLIM1, METTL21A, CYP4V2, LRTOMT, XKR9, SPC25, ABCC9, QPCTL, ZBTB8A, CCL5, MAB21L3, ASTN2, GLIPR1L2, KIN, PIGX, BDH1, RAB42, ORC4, ZNF793, EPPIN, SCD5, POU5F1, MTFMT, MBOAT1, L2HGDH, TMEM212, KLRD1, SHISA9

Column: 13073_2025_1462_MOESM2_ESM.xlsx-Louvain_cluster_annotations-Neoplastic_5
Genes (50): VIM, GATM, SFRP1, TUBB2B, LGALS1, UCHL1, ALDH1A1, MAP1B, FEZ1, GLDN, CTNNAL1, SCD, AP1S2, MOXD1, THY1, PMP2, S100A10, MAL, MYL9, RHOC, ITGB8, RAB31, EGFL8, S100A6, S100B, IFITM3, TMSB4X, MLIP, SERPINE2, PEBP1, SNCA, NPC2, IFI6, SEMA3B, CRYAB, MBP, MPZ, ANXA2, GPM6B, VAMP5, LDHB, FTH1, PLEKHB1, CXCL14, RCAN1, PLP1, WARS1, CCND1, SPARC, ANXA1

Column: 13073_2025_1462_MOESM2_ESM.xlsx-Louvain_cluster_annotations-Fibroblasts_1
Genes (50): CFH, C1R, ASPN, NNMT, MGP, IGFBP6, C1S, TIMP1, PCOLCE, TAGLN, COMP, THY1, PPIC, FSTL1, EFEMP1, DIO2, FBLN1, SULF1, COL1A1, DCN, VCAN, IGFBP7, SFRP4, COL1A2, CCDC80, SERPINF1, LUM, DKK3, DBNDD2, FAP, COL3A1, DSTN, MFAP5, SFRP2, NUPR1, FHL1, CCN2, BGN, LTBP2, CTHRC1, CRABP2, CTSK, RBP4, SDC2, CXCL14, CRIP1, FMOD, FHL2, MFAP4, COL8A1

Column: 13073_2025_1462_MOESM2_ESM.xlsx-Louvain_cluster_annotations-Macrophages
Genes (50): HLA-DPB1, ITGB2, C3, LYZ, CSF1R, HLA-DQB1, HLA-DPA1, HLA-DMB, HLA-DRB1, CCL3L3, CLEC7A, SRGN, GPR34, RGS2, FCGR3A, SGK1, CD74, C1QC, IFI30, C1QB, HLA-DQA1, GPR183, SAT1, FCGR2A, RNASE6, RGS1, TLR2, VSIG4, HLA-DRB5, CD163, AIF1, RNASET2, GPX1, FCER1G, TYROBP, HLA-DRA, MS4A6A, C3AR1, CCL4L1, HCLS1, ALOX5AP, CCL3, CXCL16, LAPTM5, HLA-DMA, TBXAS1, C1QA, CD83, CCL4L2, CXCR4

Column: 13073_2025_1462_MOESM2_ESM.xlsx-Louvain_cluster_annotations-Neutrophils
Genes (50): CLEC4E, EVI2B, LCP1, SELL, TLR2, LAPTM5, MXD1, LITAF, SLC11A1, RNF149, SAMSN1, GCA, NCF1, TYROBP, SOD2, VSIR, PILRA, TREM1, BCL2A1, CTSS, CXCL8, LSP1, C5AR1, ICAM3, CD55, ACSL1, FCGR3A, CSF3R, SAT1, G0S2, HCLS1, TNFRSF10C, NAMPT, DUSP1, NCF2, MNDA, S100A9, IL1R2, S100A8, VNN2, ARHGDIB, PLAUR, ALOX5AP, IFITM2, FPR1, SLA, SRGN, FCGR3B, RIPOR2, RGS2

Column: 13073_2025_1462_MOESM2_ESM.xlsx-Louvain_cluster_annotations-T_cells
Genes (50): CD8A, HLA-A, CST7, CD3D, HLA-F, IL7R, LAPTM5, STAT4, CDC42SE2, LCK, RAC2, CD69, TSC22D3, CCL4, EMB, CORO1A, TNFAIP3, PTPRC, CD3G, RGS1, GZMA, CD53, ARHGDIB, SRGN, ZFP36L2, CXCR4, NKG7, CD37, LCP1, TUBA4A, CCL5, CYTIP, IL2RG, IL32, DUSP2, ITGB2, GZMK, CD2, ZAP70, CD52, EZR, YPEL5, CD3E, PTPRCAP, FYB1, TENT5C, CD48, SH3BGRL3, CD96, STK17B

Column: 13073_2025_1462_MOESM2_ESM.xlsx-Louvain_cluster_annotations-Neoplastic_6
Genes (49): PGK1, TMEM176B, HSPA2, ALDOA, TGM2, MT2A, PLTP, ETFB, P4HA1, CLU, VIM, ANGPTL4, C1R, ADM, MIF, WFDC2, TPI1, HILPDA, TIMP1, PRDX4, NTRK2, PMP22, GAPDH, PHPT1, NRN1, RPL7, CTSD, PROS1, PLD3, ENO2, PDPN, CFD, MIA, RPS18, TMEM176A, S100A10, COXFA4L2, LGALS3, RARRES2, LAMB2, NDRG1, CHPF, GPM6B, SELENOP, FBLN2, MT1E, CD99, DDIT4, LOX

Column: 13073_2025_1462_MOESM2_ESM.xlsx-Louvain_cluster_annotations-Neoplastic_7
Genes (50): SELENOP, CD9, NDRG2, HLA-DRA, PRNP, C1orf198, MATN2, PDPN, PCDH9, GFRA3, ERBB3, ASPA, DHRS3, RELN, NEK6, MAL, S100A10, ANK3, CRYAB, TMEM176A, S100B, IL34, CLIC4, CDH19, EGFL8, CTNNAL1, CD74, TMEM176B, NRIP2, PMP22, ENDOD1, PLP1, HEPN1, NTM, TSPAN15, AP1S2, SAMHD1, NRXN1, SCN7A, SEMA3B, GPM6B, NRXN3, CHL1, COMT, CADM1, ITGB8, TMOD2, IFITM3, CLU, ITGB4

Column: 13073_2025_1462_MOESM2_ESM.xlsx-Louvain_cluster_annotations-Fibroblasts_2
Genes (46): CCNL2, ABCA6, COL3A1, ADGRD1, VIT, CCN2, PDLIM7, ACADVL, PHLDA1, SPRY4, COL1A1, ANGPTL7, LMF1, EFHC1, NR1H3, COL6A3, PNISR, SRPX2, VPS13B, ABCA9, PLAGL1, MBOAT1, OSR2, LUC7L3, PLXDC1, FAM156A, ABCA10, DCN, PTCH1, RBMS3, ARRDC3, COL6A2, PHLDB1, LAMA2, RUFY3, FOS, EBF2, DLC1, ARHGAP10, CYP1B1, COL6A1, AHI1, DDX17, APOD, KIAA1755, ABCA8

Column: 13073_2025_1462_MOESM2_ESM.xlsx-Louvain_cluster_annotations-Fibroblasts_3
Genes (50): GPC3, OGN, C4A, CCL2, A2M, SERPINA3, ISLR, COL1A1, IGFBP7, COL3A1, CXCL12, C1S, ID3, CPXM1, SRPX2, MEST, C4B, IFITM1, SPARCL1, CFI, CCN2, PCOLCE, OLFML3, SMOC2, CTHRC1, TCF4, CYP1B1, DCN, OLFML2B, APOD, CFH, FHL2, C4B_2, LUM, SERPINE2, BGN, MMP2, CRISPLD2, CTSK, C1R, THBS4, COL1A2, SERPINF1, TFPI, MGP, CDH11, SFRP4, GLT8D2, TGFBI, ABCA8

Column: 13073_2025_1462_MOESM2_ESM.xlsx-Louvain_cluster_annotations-Neoplastic_8
Genes (49): CLU, LPL, C4B, SERPINA5, GPNMB, HLA-DRB1, FGL2, COL8A1, FKBP5, DHRS3, DEPP1, SEMA3B, ADAMTS8, SELENOP, SPINT2, S100B, MT2A, CDH19, CD44, CD74, ADCY3, MOXD1, NRXN3, PTPRZ1, MAL, NTM, MAP1B, AQP1, SYT11, CRYAB, ITGB8, SLC15A3, GJB2, HLA-DRA, MT1E, SFRP1, C4A, SPP1, SERPING1, SPOCK2, SEMA3C, CSRP2, IGFBP4, NDRG2, GPM6B, ITGB4, C4B_2, PPA1, ANGPTL7

Column: 13073_2025_1462_MOESM2_ESM.xlsx-Louvain_cluster_annotations-Fibroblasts_4
Genes (50): S100A4, PCOLCE, SERPINF1, DPT, PLAC9, LUM, MFAP4, MGP, GLUL, ITM2A, FBLN2, IGFBP6, CXCL14, DCN, PDGFRL, OGN, PI16, C1R, SERPING1, GPNMB, TNXB, CYBRD1, APOD, CTSK, CFD, FBLN1, IGFBP5, SLPI, ISLR, CILP, ABI3BP, VIT, CCN5, SCARA5, PCOLCE2, PROCR, CCDC80, CHRDL1, FHL1, SFRP4, MMP2, EFEMP1, FBLN5, MFAP5, C3, UAP1, PRELP, PODN, C1S, GSN

Column: 13073_2025_1462_MOESM4_ESM.xlsx-Cluster_1_vs_other_samples-Gene
Genes (98): GAPDH, FAP, TGFBI, ADAMTSL1, GAP43, PKM, CXCL14, FTL, TAGLN, LXN, COL6A3, PTGR1, TPM1, TIMP1, GDF15, PDLIM1, RAPH1, NRP1, MGST2, EFEMP1, C19orf53, PERP, SHC1, PCOLCE, FN1, CDO1, LMCD1, UCHL1, PLAUR, RAB13, NT5E, TNFRSF10D, PPP1R1C, ARL4C, CTSK, NPC2, PCOLCE2, DIO2, CCDC80, CDKN2A, SERPINE2, MYL9, S100A13, PGF, SLC20A1, CILP, COX7A1, FSCN1, CYP1B1, MEST, PRG4, ALDH1A3, RNF141, CCN2, IGFBP5, CFI, NME2, MFAP2, SULF1, AKR1C3, PMP2, AKR1B1, STC1, H2BC12, FHL2, CYB5R3, SRGN, PHLDA2, PHLDA1, EPS8, CFH, PDGFRL, CXCL12, C7, CTHRC1, IL32, MLIP, ACOT7, TMSB4X, RCN3, MAP1B, GLRX, SH3BGRL3, H1-2, NANS, SLC6A6, PAM, MORN2, TGM2, C1orf54, CH25H, ACTN1, ABHD4, TPM2, FMOD, SERPINE1, CNN2, SLC38A1

Column: 13073_2025_1462_MOESM4_ESM.xlsx-Cluster_1_vs_other_samples-Gene_1
Genes (419): ABCD3, LTBP4, EXOC1, ALCAM, IRF1, COL28A1, PAXBP1, ZBTB38, ZNF83, NDRG2, NTM, IAH1, CD9, WDR33, FADS1, SORBS2, NXF1, OLFML2A, SYT10, SRPX, EPB41L4B, PDK4, NIM1K, ZCCHC8, SCN9A, NRXN3, MATN2, ODF2L, COL4A1, GPC4, ITGB4, SEMA4B, H2AJ, SH3BP2, SEC24B, TMEM50B, XKR4, ZNF280D, RELN, ANKRD30B, GLIPR1L2, LY6G5B, TXNIP, SON, CENATAC, PIAS1, NOD1, PCGF3, ZNF34, SYNE2, CFLAR, MDM4, PIK3IP1, CD46, PPM1B, AMT, DDX60, ARL17A, KANSL1, IL1RAPL1, RBPMS, LNPEP, SBSPON, PPIP5K2, TTLL3, UBXN2A, ANKHD1, LSS, ILKAP, SHISA9, MBOAT1, AHR, ETNK1, NLGN3, ANGEL1, RAPGEF6, TIPE2, HNRNPU, MAN2A2, GULP1, DICER1, AASS, SCAMP1, CLN3, KCNMB4, FAM193B, RDH10, ZRANB2, SPATA6, LMTK1, ATP1A2, SHPRH, STK32A, RTKN, ST7L, SRSF11, C2orf68, OGA, CAB39L, RARRES2, RDH11, DPH7, NCAM2, LMF1, FBXO21, MAN2C1, H3-3B, MARCKS, ZKSCAN8, UCKL1, NID2, PRRT2, MAP1LC3A, SYPL1, SRRM2, IP6K2, RNPC3, SMN1, CLK1, VPS13C, UBA7, NLGN4X, TAPBPL, ABCA9, CERS4, RBM7, AXL, YEATS4, SPC25, HDAC3, SHMT1, ABCA8, BCL2, EXOSC10, LMBRD1, FOXO1, TNFRSF14, L1CAM, EEIG1, CDKN1B, ADNP, IGSF11, NASP, RNF130, MAF1, SEMA3B, ZNF292, ORC4, LYSMD2, FNBP4, FXYD1, CSRP1, STARD9, NPIPB3, RBM5, TTYH1, SRSF2, METTL21A, TOX, TOB2, MAB21L3, AGO3, PLXNB3, RAB2B, PCSK2, SSBP2, RBIS, MTG2, NPEPL1, TERF1, ZBED5, FER, N4BP2L1, ANKZF1, HSPG2, DHX16, PNISR, PTPRF, ANKRD36B, METTL17, TET2, CSPG4, TMPRSS5, SERPINB9, RSRP1, TMEM80, LUC7L3, NUP188, CYP4V2, PTTG1, CYP27A1, KLF6, DDHD2, RBM25, TSPAN15, NR2C1, PDP1, POGZ, RNASEH2A, MCAM, GEMIN8, CLN5, LRCH3, STX16, TTC5, SLC22A17, CASP2, BAG4, ZNF460, OPHN1, B4GALNT1, PILRB, WDR70, TMEM123, ITPR1, APCDD1, WASHC4, EPM2AIP1, ANKRD36, COL16A1, EMP2, GATAD1, TENT2, RNASE4, ZNF506, PDZD2, TUT4, LUC7L2, TAMM41, HSPA12A, MID1, PRPF39, CNP, ABCA6, INSC, ZBTB20, ACIN1, NPC1, VGLL3, IFNGR2, P2RX7, DMD, ERBB2, METTL3, SPAG16, INF2, GTF2I, L2HGDH, LRRC58, BIN1, TIA1, MICAL3, WSB1, BLZF1, RHOB, RNF149, GPR37L1, FUOM, MAP4K5, SMIM43, ARHGEF26, RGS11, TUBG2, SPECC1, POU5F1, FMNL3, RASSF4, CCDC142, IFT74, CAPN7, LMBR1L, PTPRJ, ZNF644, KLHL28, SPDYE5, ZNF529, REM1, NOTCH2, ARHGEF40, ARHGEF7, RBM48, FMNL2, TMEM187, DIP2A, DTX2, TIGD1, GAS2L3, N4BP2L2, KLF9, ARMCX4, LPAR1, TCIM, DST, HEXIM1, PHACTR4, RBM6, ARHGAP15, PDGFB, PLP1, CEP85L, CLK4, PNRC1, TMOD2, BBS2, LAMA2, SRSF3, HSD17B11, PCF11, PXK, PIAS4, FAXDC2, NEK5, CCL5, ZNF22, ANKRD10, KCTD12, PLEKHG3, OLFML2B, VWA1, ZNF708, LATS2, ANKRA2, NOTCH1, TEFM, RBMS3, RAD52, SAMD4B, CCDC9B, LPCAT2, FIGN, RC3H1, PAGR1, LGI4, JUP, ASTN2, ANKRD44, ASPA, MICALL2, AMOTL2, ZMAT1, ABCA2, MBOAT2, FBLIM1, ABCC5, SPSB3, SCN7A, DEPDC7, HLA-C, PTBP2, MET, CLMN, CDK17, ZNF791, THOC1, NRBP2, JUN, GFRA3, NKTR, CCNL2, RBMS2, TRAPPC13, KLHL24, PTPRS, SOX10, PNN, ADAM33, SLBP, SORCS1, ZNF91, SLC35F1, ISG20, FAM53C, TOM1L2, ST6GALNAC2, ERBB3, IFT81, TMEM255A, NRXN1, STARD13, IQCN, ZNF536, NCAM1, SEMA7A, RAD17, ZNF638, SMIM5, GAB1, CTDSPL, ST3GAL6, SPDYE8, LENG8, ARL17B, BRD8, LAMP2, HLA-B, TMEM212, PCTP, GRIK3, NUAK2, PUM1, CHL1, MXD4, CPSF6, RASSF1, NDE1, CCDC66, ABCC9, MBNL2, KAT5, ARMCX1, PLLP, CDH19, AVPI1, SEMA6D, TTC17, NOL4L, NUMA1, CHRM3, REC8

Column: 13073_2025_1462_MOESM4_ESM.xlsx-Cluster_2_vs_other_samples-Gene
Genes (23): AKAP19, TTYH2, SAMHD1, REM1, CAB39L, MAPRE2, ABLIM1, PRNP, TOM1L2, GLRB, PRIMA1, GBP4, BMPR1B, PTPN12, CNTN1, SIPA1L2, KIFC3, FIGN, FRMD4A, ANK3, NRP2, VWA1, CADM2

Column: 13073_2025_1462_MOESM4_ESM.xlsx-Cluster_2_vs_other_samples-Gene_1
Genes (5): TNFRSF21, NUPR1, LDLRAD3, TAF13, RCAN1

Column: 13073_2025_1462_MOESM4_ESM.xlsx-Cluster_3_vs_other_samples-Gene
Genes (22): PDE4B, RNF130, MBIP, TNFRSF25, PDE4D, S1PR3, MOAP1, H3-3B, TSPAN11, MSH2, ISG20, BORCS5, EFNA1, ADGRB3, CACNB3, EMP2, ADRB2, BTG1, C4A, CD24, ART3, UTP11

Column: 13073_2025_1462_MOESM4_ESM.xlsx-Cluster_3_vs_other_samples-Gene_1
Genes (5): HSPB1, ABLIM1, MYO1E, TPM2, CD44

Column: 13073_2025_1462_MOESM5_ESM.xlsx-Recurrent_ITH_programs-Stress
Genes (47): NEU1, KLF4, NR4A2, SAT1, BTG2, PPP1R15A, DNAJB1, IER3, DDIT3, EGR1, NFKBIZ, FOS, HBEGF, NR4A1, DDIT4, EGR2, SRSF3, GADD45B, BRD2, CCN1, FOSB, TOB1, CCNL1, CDKN1A, IER2, ATF3, PLK2, HSPA1B, TSC22D3, DUSP6, SRSF7, SERTAD1, TUBB4B, ZFP36L1, NXF1, RASD1, HSPA1A, DUSP1, ID2, NFKBIA, RPL21, DNAJA1, EGR3, JUN, ZFP36, MCL1, JUNB

Column: 13073_2025_1462_MOESM5_ESM.xlsx-Recurrent_ITH_programs-Myelin
Genes (50): PTGDS, ALPL, GLDN, NCMAP, PPA1, ASAH1, PRXL2A, EGR2, SRGAP2C, TMPRSS5, SLC25A5, GATM, PLLP, PMP2, COL8A1, FGFBP2, MAG, PRX, MBP, ATP1B3, PLPP3, DIRAS3, TAX1BP3, PMP22, AZGP1, SGK1, MRPS6, LPL, DYNLL1, FBLN5, FXYD6, LIMCH1, IL16, RCAN1, CXCL14, APOD, ITM2C, AKR1B1, ATP1A1, ELOVL1, MPZ, FGL2, BZW2, SEMA5A, SERPINE2, TMEM98, MLIP, MGLL, CLDN19, CUEDC2

Column: 13073_2025_1462_MOESM5_ESM.xlsx-Recurrent_ITH_programs-MHC-II
Genes (47): HLA-DRB5, IFI6, ALDH1A1, GFRA3, RNASE4, HLA-DRA, DHRS3, HLA-DPB1, PRSS23, TMEM176A, HLA-DOA, FOS, RARRES2, HLA-DQB1, CD74, ENG, C1S, LTBP4, SERPING1, HLA-DMB, C1R, HLA-DPA1, HLA-E, UCHL1, SERPINA3, ABCA8, DKK3, PTPRZ1, BHLHE40, HLA-DRB1, CLU, SELENOP, THBS1, HLA-DMA, TMEM176B, NNMT, SERPINA5, GPX3, ITGA1, IFI27, DPYSL2, CDH11, CCL2, SRPX, PDK4, IFITM2, HLA-DQA1

Column: 13073_2025_1462_MOESM5_ESM.xlsx-Recurrent_ITH_programs-Interferon
Genes (49): HERC6, OAS2, TRIM14, C1R, STAT2, WARS1, ISG15, IDO1, STAT1, PARP14, SAMD9L, IFI6, IFIT3, IFI44L, TRIM22, PSMB9, IFITM1, RIGI, XAF1, IFIT1, PSMB8, OAS3, IFIH1, OAS1, RSAD2, UBE2L6, IFIT2, MX2, LAP3, HLA-DRA, PARP9, GBP1, SHISA5, LY6E, CD74, PSME2, IFI44, IFIT5, HLA-DPA1, IRF9, SP100, PLSCR1, IFI27, IFI35, MX1, EIF2AK2, C1S, IRF7, PSME1
